Paper: PMC11669673
Source: Rummagene, which extracts columns of genes from supplementary tables. Genes are given as human symbols even where the study used another organism, and not in the table's order.

Column: fnins-18-1502246.nxml-Table_1-Gene_name
Genes (10): ACTB, AGO1, ANXA1, CD44, GALC, PRDX2, RHOA, SHH, SYNJ1, TUBB

Column: Table_9.DOCX-0-Protein
Genes (123): ACO1, ACTB, ACVR1B, ADAM22, AFG3L2, AGO1, AKR1C2, ALDH5A1, ANXA1, AP2A1, ARF4, ARRB1, ATP1B2, ATP5F1B, ATP6V0C, CALM1, CALY, CAMK2A, CANT1, CBX1, CBX3, CD44, CDSN, CHMP5, CLEC18B, CLIP2, COQ5, CPS1, CUL4A, DCX, DDAH1, DIP2A, DNM1, DSTN, EDIL3, EEF1B2, EIF4A2, EPHA2, EPHB1, EPPK1, ERH, EXT1, FKBP15, FLNC, GALC, GCAT, GLUL, GNB1, GRIA1, HIBADH, HMGB3, HNRNPD, HNRNPR, HPCAL1, HSP90AA1, HTRA1, IGFBP7, ITCH, ITGB1, KATNAL2, KRT1, KRT10, KRT14, KRT16, KRT2, KRT6A, LINGO1, LRFN3, MAPRE3, MFGE8, MUC5AC, MYH14, NCDN, NECAB2, NEFL, NPTX1, NPTX2, NRXN2, OSBP, P2RX3, PABPC1, PAK1, PCDHA4, PCDHB2, PDCD6, PDIA6, PKM, PLCG1, POTEF, PPA2, PPP2R5C, PRDX2, PSMC5, PTPRG, PYGB, RAP2A, RBBP4, REEP6, RHOA, RNMT, SDCBP, SHH, SLC2A1, SMU1, SNRPB, SORCS3, SPON1, SPRY4, STMN1, STX7, SYNJ1, SYT1, TENM3, TIMP1, TLN1, TSPAN14, TUBB, TUBB2A, TUBB3, U2AF2, UBE2V1, UGGT1, VPS4A
